Source: Rummagene, which extracts columns of genes from supplementary tables. Genes are given as human symbols even where the study used another organism, and not in the table's order.

Genes (6): ACTB, B2M, CCL5, CD8A, CD8B, NKG7
Column: bbad056.nxml--Unnamed_0
Caption: decision process for a single sample via algorithmic interpretation of our model (Section 2.3.1). **Table 4**  Algorithmic interpretation of the single cell classification task. As an example, we show a sample classified by FLAN as a CD8+ cell. The top 3 predicted classes for the sample are shown in the row Full. In the other rows, we report the 7 most important genes for the sample (as scored by the latent representation norm) together with the top 3 predicted classes if FLAN only had access to that gene for the classification. The numbers in parentheses indicate the probability of being classified in each classFullMALAT1B2MCCL5NKG7ACTBCD8ACD8B

Paper: PMC10199769
